Paper: PMC8685420
Gene lists read by software from the paper's tables and supplementary files (Rummagene). Names were converted to human gene symbols, whatever the organism studied; row order is not kept.

Column: Table1.docx-0-Gene
Caption: Click here for additional data file
Genes (48): MDM2, RPL13A, ITGA3, CFLAR, B2M, HPRT1, TNF, CASP8, SNCG, MMP2, JUN, ANGPT1, CXCL8, TIMP3, SERPINB5, MMP9, CDKN1A, CDC25A, FOS, SERPINE1, TEK, PLAUR, TERT, BCL2L1, FAS, FGFR2, MYC, IFNA1, IFNB1, GZMA, NFKB1, MAP2K1, EPDR1, IGF1, MTSS1, CDK2, THBS1, TIMP1, ITGB3, CDKN2A, MMP1, ITGAV, BAX, ITGA4, ETS2, ANGPT2, E2F1, PDGFA

Column: Table4.docx-0-Protein
Caption: Click here for additional data file
Genes (5): MMP9, MMP1, VEGFA, FOS, SERPINE1

Column: Table3.docx-0-Gene
Caption: Click here for additional data file
Genes (14): PDGFA, CCNE1, SERPINB5, ITGA1, CXCL8, TWIST1, ITGA3, MMP1, MCAM, JUN, FOS, MMP9, ERBB2, B2M

Column: fphar-12-736951.nxml--Unnamed_0
Caption: TOPO treatments in PC-3 and LNCaP at 48 (Supplementary Table S1) and 72 h (**Table 2**)  Top differentially expressed genes (DEGs) (fold change compared to untreated) following 72 h of CONV- or METRO-TOPO treatment in PC-3 (mCRPC/NEPC) and LNCaP (metastatic, castration-sensitive PCa) cell lines. Fold change cut-off value is > 2. CDKN1A, FOS, TNF and SERPINB5 were expressed in both treatment groups but there was variation in expression levels as these genes were downregulated in the METRO treatment group and upregulated in the CONV group72 h topo-conv vs controlCDKN1AFOSIFNB1TNFVEGFAMMP1CDKN2ASERPINB5ANGPT2PLAUFGFR2TEKMDM2PDGFARPL13AMMP9CDC25ABRCA1PLAURE2F1
Genes (20): MDM2, PLAU, RPL13A, MMP1, PDGFA, IFNB1, TEK, CDKN1A, FGFR2, ANGPT2, PLAUR, VEGFA, SERPINB5, FOS, CDC25A, CDKN2A, TNF, E2F1, MMP9, BRCA1
